Paper: PMC8818033
Gene lists read by software from the paper's tables and supplementary files (Rummagene). Names were converted to human gene symbols, whatever the organism studied; row order is not kept.

Column: v1.xml-Table_1-Cancer
Genes (8): ABCB11, FGF19, HRG, HYCC1, MAPK8, MMP7, NDRG2, STAT3
